Paper: PMC9568537
Source: Rummagene, which extracts columns of genes from supplementary tables. Genes are given as human symbols even where the study used another organism, and not in the table's order.

Column: 41467_2022_33824_MOESM3_ESM.xlsx-Fig_6g-Unnamed_6; 41467_2022_33824_MOESM3_ESM.xlsx-SI_Fig_14c-Unnamed_6
Genes (4): PNMA1, PNMA2, PNMA6A, PNMA3
